Paper: PMC9478182 (part 1 of 2)
Source: Rummagene, which extracts columns of genes from supplementary tables. Genes are given as human symbols even where the study used another organism, and not in the table's order.

Column: Table1.XLSX-Sheet_1_0_d_VS_-1_d-Gene_symbol
Caption: Click here for additional data file
Genes (525): FABP6 ACLY PLIN1 TRIM23 DGLUCY SMC5 THNSL1 MRPS6 SLC47A1 ABHD4 EPB41 PRLH ALDH1A2 ADGRG7 CHAC1 DUT HYLS1 BTBD19 FOXO6 GSC ASB2 ITGB7 SEC22C RACGAP1 TP63 EPS8 NIBAN1 FKBP11 TNFAIP6 CD164 AKR1D1 NOVA1 LUM SYNDIG1L CENPK CECR2 CDCA7L CENPN PDE1A TFF2 LRRC71 CEP55 CENPW PRIM2 PRR11 CASP3 HELLS GTSE1 KCND3 SOST KCNJ15 APCDD1L RRM2 UBE2T CLMN ACSL1 LHFPL6 RAB36 GDPD2 LEPR CEP135 BUB1B CDCA3 KCNN3 DHCR24 SKA3 TOP2A PALM TMEM140 DHCR7 EGR2 HJURP INSIG1 TTK MAT1A GCHFR SPON2 CLSPN CRLF1 SLC4A10 MST1R ACKR2 BRCA1 EFCAB10 CRHR2 EIF5B PDE12 TERT KIF2C SQLE GSTO2 SLIT2 FANCI MCM4 DYNLL1 RGS20 FOS BTBD8 CHTF8 TOR4A CDC20 ADAMTS3 WARS1 PANX3 ABCG2 AURKA TMPO IMPA2 HSPA13 CCNB1 NUSAP1 BORCS6 DNAAF19 SVIP CA2 MCM3 ANKRD22 RAD18 LRRC17 CACNB4 ARRDC2 C10orf71 BCAT1 HIC1 KIF11 TAF4B CHID1 TENT5A ASNS PTTG2 SAMD8 CDC6 KIF14 SSR1 CENPT SEC24D ENO1 PYCR1 BARD1 KIF18B GPD1 ATP1B1 FANCG NEK2 RRM1 FABP4 PSPH ANGEL1 MSMO1 RAMP3 CYP51A1 NELL1 ACTL6B TRAIP ALDH1L2 PON1 STIL CDKN3 INCENP PRC1 MYBL1 ASTL FGL1 CYP1B1 PCSK6 TCEA3 RAB43 ERI2 MCM5 E2F1 HMGCR VEPH1 GCAT WLS SPC25 RNF103 ORC1 SLC1A4 DEPDC1B GAS2L3 RAD51 GCNT4 BTBD17 HMMR PSMC3IP CENPF RFC3 NRP1 ELOVL6 ESPL1 ISM1 ISYNA1 AFF3 SLC22A23 B3GNT4 SLBP LPAR6 CENPL MVK LIN9 DTL SH3GLB2 IQGAP2 GPRC5C NCAPD3 TMEM132B ARHGAP19 BORA PMVK IL1RAPL2 TFRC CILP LIG1 PPARG GINS1 CDC7 KIF23 SLA NCAPG FABP7 MCM6 RFC2 NCAPG2 PTX3 CREG2 SREK1IP1 KIF15 NCF4 SLC18A1 OSTN BATF BIRC5 TNFRSF19 GALNT2 PRELP STARD4 TOE1 IL22RA1 HSD17B7 INKA2 AHCY NCAPD2 CKS1B SHCBP1 GPR137C SMC2 DNAJC6 CDKN2B ITGB2 FDPS CYP24A1 DPT FOXA1 CHTF18 CENPO MBP CA12 WDR25 BUB1 MCM2 TERF1 COXFA4L3 TNN MVD ALDH1A3 CLDN5 CENPH PCDH10 LAMA5 ACTG2 CFAP97D1 STBD1 WDHD1 RASD1 DNAH10 CHAF1B NCAPH2 TWIST2 BMP6 IL6 PLK1 IP6K3 KIFC1 KCTD17 GLT8D1 P4HA2 LBR CDK1 CCNB3 STEAP3 PHF19 HSP90B1 TUBA3E SESN2 PID1 ARSJ DHDH FABP5 MCRIP2 MAPK13 TNNC1 ASPHD2 STAB1 DZIP1L CENPM DSCC1 MTFR2 ABI3 CXCL8 CUBN BLM TXNIP EXO1 TMEM35B MASTL SATB1 SLC7A5 E2F8 RBP7 MYCN PEX11G MCM10 IL13RA1 MSC HES4 RAD54B NUF2 CITED4 UBE2C ASTN2 SRFBP1 NELL2 UTS2B ANLN DNER DUOX2 WEE1 IL18 KPNA2 RDH5 JPT1 ACAT2 LIPG SFXN1 KIF4B WNT10A MPP2 FBXO5 GFRA1 ESCO2 SGO1 MMP7 ABHD8 PTGDR MCPH1 NRCAM DENND2A KNSTRN FDFT1 TGFBI PPEF1 HARBI1 FBLIM1 CTH FOXM1 LPAR1 HYI ME1 NLGN3 PDZRN4 CKAP2 MAL ITGB3BP ACSBG2 IQGAP3 GK5 ERCC6L VILL GPR37 HECW1 FAM181B CPAP CHEK1 SMC4 DNAJB13 IL1R2 DNAH1 MAD2L1 TMEM158 UHRF1 SFR1 NPM2 FANCL ADCY2 CRELD2 TSEN15 LSM3 MIOX DEPDC1 LAMA4 KIF26A NLRC5 C15orf62 DUSP5 PIF1 LDLR FRMD4B SNTB1 ASB16 TK1 NCAPH LMAN1L AACS SUV39H1 DIAPH3 P3H2 ENTPD1 POSTN RBL1 BIK MMS22L RHOU CENPI CENPE CENPC HMGA2 GCNT7 VDR DEF6 FABP3 TRIM24 ARHGEF9 SEMA6A TEKT1 SERPINB10 HES1 MYO1H GNAZ IL20RA PAK1 DLGAP5 THEM4 HMGCS1 HAUS1 GPR157 DAB2 CNTN4 LTBP2 AQP1 DHRS11 VSTM4 SNRNP48 TRH NSDHL RXRG BRCA2 POLE RAD52 RAD51B TIGD5 TAF1B INHBA BRINP3 HAUS3 CHST15 NEU2 FGF11 RAD54L QTGAL CDR2 UCHL1 STMN1 HTR7 MET ASPM CENPQ CAV1 NDC80 GINS2 NDC1 DCLRE1B ANKDD1B FTL TEN1 BLVRA C6orf62 SLC16A5 TRIP13 C1QTNF4 PRXL2A CIP2A KCNK17 MGAT3 PBK CDK2 PDIA6 ETS2 GALNTL6 ANGPT2 PDZD2 SLIT1 RAPGEF4 SFRP2 MELK DGUOK DNA2 SLC16A9 CDT1 CIT TMED3 BRINP1 LRRC43 SUSD1 ROPN1L ZFPM1 LSS FADS2 FGF16 ABCA1 RPUSD1 TPX2 CENPP PIK3IP1 PRRX1 CTTNBP2NL

Column: Table1.XLSX-Sheet_2_1_d_VS_0_d-Gene_symbol
Caption: Click here for additional data file
Genes (1114): RASL11B TTK PCSK1 ARHGEF9 SMC4 RAI14 FBXO40 EML4 AGRN PRLH DCK TBCC GCAT CIP2A NEIL3 MSH2 CIDEC SERF2 PARVA P4HA3 RASAL2 SATB1 OMD SUV39H1 CCNF NLGN1 BRINP2 RHPN1 LRRTM3 HELZ2 GCH1 SLC4A1 GALNT2 GSTA2 STARD4 ASNS COCH CDK1 PSMC3IP KCTD18 FAS FSTL3 NTN1 PTGDR LMBR1L ABCA4 PIK3IP1 MNX1 ECRG4 FGFR3 ABHD14B PLXND1 ITGB7 IFI27L2 DHRS7 SPC25 EDNRB RMI1 TSPAN18 PRRX1 TSPAN31 UBALD1 FEN1 RHOU TRPM6 GDA METTL23 PTX3 RSPH3 SCX SCO2 HJURP EGR1 MYO5C CENPW PHF19 CAV1 ABHD8 ANGPTL4 CACFD1 DDHD2 SFXN1 IL31RA TNFRSF11B ST6GALNAC2 P2RY6 TRPV4 CLDN5 CDC45 MFAP2 SQLE SLX4IP SCRN1 CA12 SNX8 NEXN MAT1A CACNB3 WFDC1 HACD1 C11orf87 ARL9 HEY2 GPX4 PGK2 GLRB CRYL1 CNTN4 TTC36 MAFG GCHFR BTBD8 TUBA1B HPDL MCM2 MSC ADAM12 ACSL1 TTC39A CENPU MYLIP FOXM1 CEP135 ARSJ DAPK2 SCARB1 CENPN DGUOK AFF3 UACA HAVCR1 TMEM243 LEF1 CDC20 LIMK2 NKX6-1 E2F7 HMGN4 ACYP1 NBEAL2 DLGAP3 RASA4B HBEGF CENPT FANCI NIPAL1 CRHR2 ANGEL1 BARX2 CCDC77 GGH CITED4 SMIM20 BRCA2 TNFAIP6 MATN4 HARS1 CENPS ITGB8 PLAU LPAR6 SVIP ROPN1L APOLD1 RABGAP1L CCK CHST15 NBEA TRAF3 KBTBD12 TGFBR2 ATE1 CENPO SORBS2 ID2 TERF2IP MYL3 ABI3 RRM1 CDK2 GEN1 ELN PCDH10 GLRX ABCA1 NT5C3A BUB1 CD36 FIGNL2 GPR137C NRK RAB34 IL11 LRP2 DIAPH3 LHCGR FCRL4 UTS2B ECT2 MID2 SYT6 NSDHL ACHE ACTC1 CKAP2 DENND6B MTFR2 ACSF2 ACSBG2 GTSE1 MIOX MAB21L3 ATOH8 SYP IER5 CRPPA RARB NCF4 DSP FGFR4 KIF20A ZNF608 CEP128 DUSP5 HOXD3 POLE PNRC1 SPRY2 THEM4 CA8 MYOM2 SAXO1 SLC35F3 LCT HPSE2 IFITM5 KCNK2 CYGB TOP2A KIF18B CARD11 RGS11 WDR31 STMN1 MELK RIF1 GAS2L3 OASL OVOL1 DTL DCLRE1B FBLN5 CGAS MED30 BAMBI UCHL1 HELLS LRRC1 TMPRSS7 PDGFC ADCY2 CEP57L1 MYC DHTKD1 MMAB PCYT1B NANOS1 GRIA3 SLC25A11 AMACR SUSD5 DMC1 BSN F2RL3 RFC3 NUF2 SOCS1 HSPA4L HAUS6 SLCO4A1 RHNO1 BTBD17 PSAT1 DSCC1 MCM9 SERINC2 HORMAD1 RAMP1 RBPJ COLEC10 AKR1D1 CDCA3 HES1 BORCS6 KIFC1 BICC1 G0S2 ITGB3BP FSHB TWIST2 CASP2 KRT13 CCDC141 HAUS1 ATP8A2 EFCAB10 SKA3 GRB14 TMEM200A PELI2 UHRF1 PTGS2 LRRC43 DUOX2 TRAIP SDC3 CENPH KLHL8 KIF11 CEP55 RND1 CHEK1 DNAI1 BARD1 RAD54B PTPRT MTHFD2 GTPBP3 DHCR24 FANCC ARSG RPA1 E2F8 SLF1 IHH FTL TSPAN13 ZNF367 NTRK2 GFRA4 SQSTM1 CXCL12 PARPBP MME IMPA2 RBL1 LIN54 TGFB3 HOPX MCM6 PECAM1 ODF2 UBE2C CLVS2 NUP43 PDZD2 CA10 STK17B MCM3 ST6GALNAC1 PRMT8 INCENP AKAP19 PLS3 ANKRD50 ACAA2 MTURN CCDC102A PDC ORC5 CACNB4 OTOGL SMOX CNKSR2 CRISPLD1 IFIT5 PPM1J CYP3A4 CD200 TSNARE1 NEURL1B CDC6 NAXE ADAMTSL2 PTH2R EPS8 MMP10 PTGFR MET HERPUD1 SLC2A6 TGFBI GPATCH4 ARRDC2 TEN1 STK38L GRK5 SIK1 CHAF1B BMP6 PLEKHD1 ESCO2 ASB9 DEF6 NUP93 SLC38A4 NKD1 FADS2 KCNMB1 SLC8A3 NLRC5 RAMP3 GABRD PLIN1 SYTL4 MCF2L2 LYPLAL1 ASPHD2 FBXO32 ISYNA1 ZNF395 CEP15 LSM3 BCAT1 BLM TTC39C MYBL1 OSTN SLC25A37 SMC2 ANKRD39 PANX3 CRMP1 PDE1A KIF24 ALDH1A2 CHD1L PHLDA2 SLC47A1 CYRIA CSPG5 EPS8L3 JADE3 TFRC TEC CA2 BEST4 CLIP4 KPNA2 C15orf62 SYNDIG1L TMPO NELL1 CENPP RHOC CALM2 FAM124A TFF2 LIN7A ACTA1 NEU2 FDPS BTC LRRC52 VEPH1 MATK TMEM158 RFC1 VOPP1 KIAA0753 FBXO39 ASPM NCAPD3 TNNC1 GINS1 UNC5A LDB2 CYP51A1 GCNT7 MC5R LIMD2 GPD1 FOXO6 BCL6 ZRANB3 RAB39A NCAPG2 VILL ITGB2 SLC5A1 WIF1 DHDH DLX3 GLTP PARN NDNF CFAP221 LIG1 TERF1 HMGCR GPT2 GALNT17 MAPK13 MRPS35 SHCBP1 WAS SLC23A2 B3GNT4 ARHGAP19 PTTG2 CHTF8 BCL2L14 HOXD10 NCAM1 RAP2A COLEC12 POU6F1 RAD18 SEC24D INSC EAF2 EPHB6 CDKN3 WARS1 LRCH1 PTPRO HSD17B7 MGAT4A MAD2L1 ETS2 RPA2 RBP7 GABRA5 ERI2 GCDH R3HDML HMGCS1 HAUS3 GCGR MVD ATAD2 NTN3 AKAP6 WNT5A DEPTOR FRMD4B IRF7 ITGA8 GPR68 SEMA5A EGLN3 ASB16 POMK DERL3 SERPINB10 ELOVL7 TPX2 SMAD3 LEPR CILP2 NECAB2 DEPDC1B LSS NDC1 MATN1 WDR41 BMPER BOC DOK5 PIF1 POLA1 HEY1 BRCA1 PDE7A SH2D6 CRB2 DONSON PDE6G CCNB1 STAB1 ADGRG7 MYOC BCAN FAT3 B3GALT2 FOXA1 C1orf216 RNF207 VRK1 ACKR2 KIF4B GAB2 GPRC5C IQGAP3 G2E3 PLA2G10 SLC2A11 RAD52 TRIP13 EPB41L5 FAM181B TNFRSF6B SLX4 RCSD1 SHMT1 MMP13 RPUSD1 ENO1 CYP1B1 NEDD9 CENPQ KRT17 DDX11 ACKR3 CCDC171 ABCG2 CYP26B1 CMPK2 ABHD6 MRNIP FDFT1 SLC11A2 CYP11A1 PAPPA2 NCAPG TXNIP MYCL NHERF4 LHFPL6 MXRA8 DZIP1L RXRG RFC2 INHBA S100A4 H2AX KCND3 CENPM ABAT EDARADD CHAF1A DNAH1 AHCY SLBP TNIP3 DNA2 RFWD3 CPNE7 ZNF385B NELL2 CHAC1 SFT2D3 NRCAM EIF5B KHDRBS1 PRR11 PRIM2 FSD1 DLGAP5 UBE2T AIG1 MGME1 FAM180A PMEL TRIM24 APCDD1L ANKRD1 LRRC17 ACVR1C WSCD2 ASTN1 ZWILCH HBE1 LDLR CYP27C1 CASP3 CHCHD10 KIF18A NRTN NSMF CHADL ESPL1 CTH TMEM132B IQGAP1 CKS2 MCRIP2 CENPE FLI1 LIN9 CDT1 RASGEF1A FANCG TBC1D4 LSM10 IRF1 NR1D1 RSAD2 NPM2 SH3GLB2 INKA2 C1QTNF4 AP3S2 HMMR CBX4 PCDH8 HS1BP3 GSTO2 MALRD1 AP5S1 GFAP SV2A NAALAD2 TRIM45 DNAAF19 TICRR KIF14 ELFN1 ADAM33 SAT1 CHRNA6 PRKAB2 HSD17B1 COTL1 ATR CCDC89 CPEB1 SESN2 SMC5 GFRA1 RAPGEF4 PPARG IL13RA1 KIF2C CNNM1 ABHD18 TK1 SLC4A10 NDC80 CAB39L NAA15 CDCP1 EMX2 VCL ATP1B4 GPR149 CCN3 DOT1L CAMK2N2 CDHR2 ADD2 ACSL5 KIF23 PYCR1 TENT5A LPAR1 MRPL42 POLQ MMP7 FAM171B DEPDC7 ALOX5 SFRP2 ZBTB20 BHLHE41 LRRC71 TNFRSF21 CUBN RXFP4 SOX4 MGLL EVL PLK1 TMEM35B TNFRSF19 TANC1 PSMD12 TAMALIN OXLD1 PCNA MCM4 HNMT HTR7 MLPH SP7 ATP1B1 PADI1 SLC7A11 CECR2 CNNM2 CALHM6 ATAD5 ANKRD13B ACAP1 TMTC2 CENPF PRPH AMN RRM2 MIS18A PRC1 TNFRSF11A HOOK2 RAD54L SLC7A5 FGF2 ACSBG1 LIPC FSIP1 HAUS8 ERCC6L NT5E MAL LMNB1 INSIG1 PAG1 DGKB TDP2 SLC1A4 NCAPH2 CRACD CCL4 SGO1 DHFR SEMA6A FMO3 ABLIM2 TULP4 ADGRD2 HSP90AA1 ANKDD1A SLC22A16 STK10 WDHD1 MST1R NIBAN1 RAD9B FEZ1 IL15 ELMOD2 PRELP NCAPD2 TCEA3 UNC13D AKR1B1 STIL PROK2 IP6K3 WLS RAD51 DPEP2 ISM1 SUSD1 DKK1 PLPP7 SAMD11 PAQR7 PCDH7 S1PR3 SFR1 GRAMD1B BORA ENTPD4 ASB2 CENPL DOCK4 MMS22L PRTG CCNE2 LGI2 SNX22 CKS1B MCOLN3 SLC22A23 FHL2 SMIM3 MYBL2 ASAP3 EDA MDK FGF16 PTPRQ MSMO1 FGF11 FANCL TM4SF18 CENPC SPHK1 ANKRD22 NLGN3 NCAPH CCNB3 SLC24A3 ANLN CEMIP FBXW7 TMOD2 OLFML2B P4HA2 GAS2 MYH7 HAT1 GINS2 MCPH1 NECAB1 IQSEC3 CSGALNACT1 AMH BSPRY C10orf71 GCNT4 MBP MCM5 KCNJ15 KNSTRN PSPH ADORA2B TAF4B LIPT2 FANCB FAAP24 SYT1 MYO1H HAS2 KRT40 EXO1 SESN3 ARG2 BRINP1 HEYL WEE1 LIPG SLC6A9 TULP1 CPAP EFHD1 PTPRN DAB2 PIEZO2 MAD2L1BP CADM2 C1QTNF12 CDCA7L MVK RASD1 KIF15 STRBP E2F1 ABCA12 DCTD STMN3 OSBPL8 FABP4 AACS CORO2A MGAT3 MND1 KCNA4 PDE4D AGXT2 CENPI KLF9 MRI1 GSC GPR37 COQ8A LNX2 STBD1 SPDL1 PARD6A ORC6 PLEKHA7 DEPDC1 AURKA PVALB MICAL1 TNFAIP2 BCL2A1 KCTD17 PCDH15 ETNPPL ITGA3 GPR135 LBR DNAH12 BIK HOOK1 CDC7 FGFR2 EME1 HSPB7 LMO7 TJP1 NUSAP1 GPC4 RAD51B HMGB2 NR4A3 PCSK6 INAVA THEMIS2 RACGAP1 HMGB1 SPON2 SLC16A9 CSRP1 ACAT2 EIF1B FGF19 DOK2 SC5D GALNT14 CPNE4 NHERF1 WNT1 NIM1K ORC1 C6orf62 IRAG2 CCNA2 GDPD2 NRP1 NOVA1 CPED1 GNAZ BUB1B MAFF ELAPOR1 SLC38A3 SPIRE2 KCNK17 LAMA4 PID1 NSG1 EN1 GRID1 MCM10 FGB COX19 TRIM71 RTN1 CEP112 ADRA2C PHLDA1 WNT8A STAMBPL1 PAQR8 MMP23B PBK TM7SF3 FBXO5 ABHD3 JPT1 ICOS FAM114A2 RNF103 CENPK KCTD1 STEAP3 FLNB FABP6 DYSF TSC22D4 COASY DHCR7 ANKRD9 ACLY DNM1 CLSTN3 AR FBLIM1 ARHGEF39 SIAH1 KITLG CHTF18 BIRC5 SMAD9 RAPGEF3 MPP2 PTGER3 NUP210 IQGAP2 HARBI1 CAMK1D NEK2 PRXL2A PARD6B KCTD7 ACSS3 MRPS18C PDZRN4 HYLS1 VSTM4 BYSL NETO2 SRR FBXO15 SLIT2 DUT TUBA3E APCDD1 GNG4 ADCY3 CLSPN F3 MASTL CIT DLG3 CACNG7 RLN3 GALNTL6 MFAP3L CWH43 TMOD4

Column: Table1.XLSX-Sheet_3_11_d_VS_1_d-Gene_symbol
Caption: Click here for additional data file
Genes (1048): RRM1 PDGFA CLSTN3 GJB1 BCAN ENC1 MID2 UHRF1 ASPM PRLH ABI3 CNTN4 NEDD4 DNAAF9 ALDH1A1 SLC16A2 PRIMA1 TIPE1 GSG1 FOS MTFR2 ALPL SLC12A2 CAMK1G FBLN7 LIPH KIF11 GRTP1 RGS1 HMGA2 HERPUD1 CPZ NCAM1 PCDH9 ADAM12 TRMT9B CBFB MYO1H LIPT2 INSR LGALS3 VTN AKR1D1 PASK TAFA5 KPNA2 ENTPD3 SCN9A GINS2 ALCAM ST6GAL1 ADAMTS15 SHROOM3 ABCA1 ADAMTS7 CPNE4 PRAG1 ELN SLC44A3 SPON2 MYO1C NOVA1 PCOLCE2 CCNB3 LEF1 SNTA1 NRXN3 TENT5C AKR1B10 CENPX NSG1 SLC40A1 FABP3 BRINP2 FAM163B GLT8D2 COL8A1 CENPI MUSK MATK SMAD6 MAB21L1 CRACD KCNA5 CDK1 TOGARAM2 CCK ARHGAP11B IL18 APOLD1 BCL11A MLC1 HTR1A B2M LY86 PGR LEPR TBC1D8 LMNB1 B3GNT4 ALS2 KIF18B NCAPH STIL HTR1B PLPPR1 SORL1 ERI2 MAP7 C15orf62 DGUOK TACC3 ABCC9 NCAPH2 TUBB4B METTL27 RXRG PHYHIP FEN1 CDC25A EFCAB5 SLC45A4 SUSD1 SCX PDGFRL NAALAD2 FERMT1 CACNB4 MEPE ACBD7 CTSS ANKRD1 GNGT2 ALDH18A1 MNX1 KCNK3 CHAC1 IFI27L2 HHEX EMC6 TRIM71 ANKH C1QTNF12 LIG1 TOM1L1 ALDH6A1 GRM4 COCH FZD2 SLBP ADAMTS8 SUV39H1 EPS8 KIF4B CFAP97D1 FOXM1 UBE2S CASP6 BUB1 SS18L1 FDPS CENPL PKN1 CECR2 EPB41 SLC1A1 PAK1 CXCL8 NAV2 BEAN1 TES GPT2 ICA1 VRK1 TSPAN2 DHDH FANCG EDIL3 PARPBP IMPA2 LAMB4 COL6A2 C6orf58 ADAM19 PBK ASTN2 FBXO5 PLXND1 DONSON B4GALNT3 CDC20 NPL GRIA1 CDKN2B ENTPD1 ANTXR1 FAM110C PPP1R9A NCALD DOK2 SYBU CYGB FNDC5 PTPDC1 CAMK4 SOCS1 CHD1L BMP2 CPN1 FGF9 NCAPD2 BUB1B IGFBP7 WDHD1 MSMO1 HIF3A SGO1 NOTUM CACNB3 COL28A1 ANKRD9 SLC4A11 HSPB7 GM2A KCTD12 DACH1 RYR2 DPYD ZBTB20 SLCO3A1 BOK TNFRSF11B UNC5C RASGRP1 FNDC10 RHNO1 CCNB1 HNMT GAS2L3 PHACTR3 IGFBP4 VWF BLM BTK SLC6A13 TUBA1B DLEC1 DACT2 SLC43A2 SLN ZFP36L2 RFLNA PTPRM WDR86 CAPN14 IQGAP2 R3HDML DGKB C7 MST1R CAPN13 CDCA3 TAPBP CENPM SRFBP1 CCNA2 MYBPC3 CDON WNK2 MEOX2 GSC TNFAIP2 RSPO3 LAPTM5 TLL1 ANO3 CAPN6 DHCR7 SORBS2 FHL1 TF CENPE TM4SF18 BCL2L11 LPAR3 USP43 OSTN CC2D2A AMY2A SLC16A9 NCAPG NDC1 ORC1 CENPQ CMPK2 TUBA3E RARRES1 MMP23B NRG4 TMEM63C MGAT3 OPRM1 CNTNAP1 UPP1 NPR2 NEXN CST3 MAB21L2 PDK4 TPH2 ARHGAP15 ANLN CD164L2 E2F8 MYBL1 PLIN1 CCDC85A NRBP2 SUSD5 TTR SLC9A5 GAS1 HTR7 PRRG3 SALL4 MMP27 DIRAS1 STARD4 BRCA2 HAPLN1 FBN3 CIT ELAPOR1 PTGS1 GINS1 PIK3IP1 PPFIBP2 TNS2 KRT17 LRRC52 MFSD12 PDE1A SIDT1 GPX3 EYA4 GPR158 EGFL7 ANGPTL5 WFDC1 PLEK2 CNKSR2 EVA1C IFITM5 LPAR4 MAMDC4 NTS PSD2 SH3BGRL2 TFF2 FGF1 CENPU MFAP3L ELFN1 PRKAR2B DUSP14 FMO3 SLC16A10 LIPG COLEC10 KIF23 IL6 ACVR2B IER5L SGPL1 GPRC5C AGTRAP ID2 SOAT1 FNDC1 CTH WASF3 CENPF TULP1 CKAP2 L3HYPDH RAD51 STEAP2 NREP LHFPL5 CACNA2D2 NTN4 CLSPN RGS20 FBLN5 EGFLAM F10 VWA1 CYP1B1 EPHB1 SEMA5A ARHGEF9 PPIF HYLS1 SLITRK2 HJURP PANX2 MOXD1 NUSAP1 ENPP6 POLQ TTK MTHFD1L TCEA3 CHAF1B CEP55 DEF6 DEPDC1 PRDM8 MYH11 FJX1 TK1 SH2D6 SLC37A1 FLRT2 PKIG ASIC4 NR4A1 BRCA1 MST1 SCN5A CRBN MCM5 TRANK1 LAMA5 NR2F1 DPEP2 CDHR2 CEP135 SMIM18 TMEM278 BMF MATN2 TMPRSS9 MMP13 MIOX AACS ZNF827 BGLAP RSAD2 RHOF PRICKLE1 GCGR KIF15 CREB5 FAH MAD2L1 BARD1 CETN1 PPP1R1C TSNARE1 RNF122 BCO2 LZTS3 TEKT1 KCNJ5 NKD1 RAD21L1 PYGO1 RUNX3 SLC1A6 ANTXR2 CD200 FGF7 GADD45G TMEM132C TENM3 HARBI1 FGF10 COASY CRB2 ABCB1 SYT12 BCR BMP4 CD36 MYOM2 AHSG ENOX1 ALDH1A3 IL36R CPED1 ATP8A2 GPNMB MAP3K21 HSD17B1 EDN2 WSCD2 CENPK GIPC2 LAMP5 SYNRG LTBP2 ADRA2C CA9 KCNK15 DACT1 MAFB OASL NSMF NRP1 RGS7BP TGFBR2 CA2 PLCL1 CACNG3 H3C10 PIK3R6 C1orf216 DPT HSPB9 ARHGAP6 MX1 ALDH1L2 FBXL2 SLC7A1 CEP128 MMP7 MYLIP PATL2 CTXN1 FAM43B SEMA6D PCDHGC5 PLTP KNSTRN KIF18A IRF1 PDC NLGN3 P4HA3 SQLE KCNJ8 RORB SNX19 KCNMA1 KCNH2 NT5DC2 SLC47A1 FOXO6 UBASH3A MYOM1 CEMIP ADCY2 MT3 APCDD1 CFAP36 MT4 PPL UCHL1 SLC27A1 TAPBPL TRIP13 DEPDC1B WIF1 KRT14 BBOX1 CNMD CAB39L FAM180B MASTL BACH2 IFI30 CCNE2 MET SERINC2 GRIN3A SLC4A10 ERCC6L TOP2A FSIP1 NUDT1 SEMA7A C1QTNF4 EGR2 RSPH1 MAD2L1BP SAP30 SLC39A8 NUF2 HECW1 NRXN1 MATN1 RBPMS2 ID4 IGDCC3 GPR37 DUOX2 CILP NHSL3 CRIP1 CDKN3 PTPRO PGM2L1 KIF21B SNTB1 ADAMTS18 CENPH GPM6B FDFT1 BLK SMPD3 MOV10 NEK2 STMN3 NECAB2 EMILIN2 SHROOM2 LINGO1 ARSH TPX2 PNPLA2 KCNN3 DIAPH3 PLBD1 RASSF9 NIBAN1 FBLN2 RRM2 TFCP2L1 ADGRD2 PTTG2 KITLG BMPER DDX4 CDC7 CRISPLD2 SOX8 NGF MATN4 PIK3R1 ALS2CL HIVEP3 TMPRSS7 SLC25A48 GALNT2 TMEM132B PVALB GPD1 RFWD3 IDNK G2E3 WNT5B COL4A1 GLCCI1 SULF2 INAVA EPHA5 HMGCR STMN1 CXXC4 MELK IL16 GLI1 PDZD2 KLF9 TTC8 KCNK1 A1CF PLXDC1 SESN2 ESM1 KIF20A VIT CCNF SH2D3C CREG2 TMEM255B WEE1 LRRC17 SERPINF2 LMO4 ADH1C CDKN2A SKA3 TRH ALDOB PARD6B LIPA POSTN TNNT3 TSC22D4 NET1 PLXNA2 PLCH1 CDC45 PLA2R1 UNC79 CAP2 CFAP57 KIF21A SERPINB10 TFPI2 INCENP RASD1 TNFSF15 TUBA1A TRAIP EPX TNIP3 CCDC170 ERAP1 SPC25 IHH DOK4 ASTN1 LSAMP COL4A2 PODN HBE1 GAP43 ST14 SPINK6 NTRK2 HOXD3 RASGEF1A CABLES1 TMEM98 ID1 BIK HORMAD1 RNF150 PLEKHA2 NCAPG2 NDNF ANKRD22 ADAMTS14 PAQR7 PYGB INSIG1 NPNT MGME1 NIM1K KIFC1 SMC2 CKS1B ESPL1 SLC13A5 ECRG4 NSDHL PALM MLXIP PLPP1 MTSS1 B4GALT6 CHRNA7 CHTF8 RGS6 MANSC1 FBXO39 ITGA8 CKS2 SPDL1 BDKRB1 SPIRE2 JDP2 CLMN SFR1 FLVCR2 PCGF3 PTPRQ SIK1 HBEGF ITIH2 APCDD1L REPS2 CNST CCL4 MGP ERBB4 GCH1 BIRC5 BCKDHB LONRF3 KIF25 MCPH1 PRIM2 PTGER3 PDZRN4 MUSTN1 CYRIA RHBDF2 SMOX MED12L CDC6 TMEM204 FAM180A SH3D19 TLR3 STC2 DUSP4 SPSB1 GTSE1 LPL CYP51A1 SHISA2 SEMA3A ZFPM1 MPP4 CILP2 SLC37A2 DENND5B F2RL3 ENHO PTS FANCB TRPC4 ANGPT1 PLK1 C1S GDPD2 EBF3 SOX9 BORA PRTG SHCBP1 CWH43 MYB PLXNA1 TBC1D9 DUT VPS37D DHCR24 TTLL9 ITGB3BP GABRB2 SLC25A4 CRIP2 DLK2 DTNA PRR11 NDC80 CHRDL1 KCNK2 IL11 MMS22L PSAT1 ASB2 HAUS1 BTG2 SLC22A16 RCSD1 ITIH5 FABP7 RBPJL PRC1 HMGB2 PLCG2 ZHX2 PTGDR CDK15 FGFR3 TGM2 LRRC43 PPM1L KCNN1 CYP27C1 CDK2AP1 XYLT1 SLCO2A1 NCAPD3 GNAZ PGAM1 ATG13 SEMA6C UBE2T ANO6 FHL5 SLC13A4 HSD17B7 F2RL1 CELF2 CAV1 DCK GPR149 CD1C RACGAP1 DCX PIF1 IFIT5 SULT1B1 NR1D1 PDE7B IQGAP3 ENPP3 UTS2R PKD1 RASAL1 UNC5A OMD SFRP2 GRIN3B RGS10 SLC60A1 ECT2 CRLF1 CXCL14 CCDC3 CLIC3 KIF14 AURKA CLDN5 PDGFC FANCC LURAP1L ANKRD29 PCSK5 MMP10 CENPW PCDH7 QPRT PRSS12 TUBA1C CHRNA6 SLC7A11 PPEF1 DLGAP5 NRCAM H2AJ MARCKSL1 MME KIF5C DHFR H2AX ABCG2 EZR EMP1 AKAP19 E2F1 C1orf198 LOXL4 ADIPOQ WNT6 NUDT13 CD82 SSTR2 ICOS NTN1 NEDD9 HAUS3 TNFRSF19 LIMD2 ADRB2 LIFR SLC7A5 TNFRSF6B RYR3 ARHGAP22 AQP1 HMMR LRRC71 COL6A1 IL22RA2 GTPBP2 BICRAL CLIP4 RAD18 TMEM9 GAS2 SLC27A3 KIAA1755 MCM10 ARHGAP1 UBE2C DOCK3 ARHGAP19 PELI2 VILL FRZB HELLS GAS6 RUNDC3B HPSE TAF4B RASSF2 PPP1R17 GDPD5 ENG TERF1 GALNT11 DENND2A ACSBG2 CIP2A MVB12B KIF2C ACSF2 EGR3 IFI6 MALL ACLY SLC2A12 CDK2 COXFA4L3 STEAP3 FST CNNM1 DUSP5 EXO1 DNA2 KCTD8 SDC3 ACAT2 HLF S1PR3 LRFN5 SIRPA MRNIP TRIM9 MMP2 PSPH DBNDD2 SLCO4A1 KIAA0513 CENPP GCNT7 ACSL5 GLIS1 BBOF1 SVEP1 NFIA DNAJC12 CHRNB2 ARTN BHLHE41 PRNP FABP5 MSC RASGRP3 MYCBPAP IRX6 RHOU CENPT BHLHA15 DOCK8 PAPPA2 RAD54B LY6E BDKRB2 SMC4
